Paper: PMC11764466
Source: Rummagene, which extracts columns of genes from supplementary tables. Genes are given as human symbols even where the study used another organism, and not in the table's order.

Column: cells-14-00124.nxml-Table_1-Pro-Inflammatory_Anti-Inflammatory_Factors
Genes (6): IL4, CCL5, EGF, IL10, IL13, VEGFA
